Paper: PMC8260413
Gene lists read by software from the paper's tables and supplementary files (Rummagene). Names were converted to human gene symbols, whatever the organism studied; row order is not kept.

Column: 11033_2021_6468_MOESM2_ESM.xlsx-Table_S5-Unnamed_3
Caption: Supplementary file2 (XLSX 98 kb)
Genes (275): ABCD4 ABR ACP7 ADAM10 ADGRG6 AFG2A AHCYL2 AHRR ALDH1A2 ARHGEF11 ARMC6 ASH1L ATF6 ATP2A3 ATXN7L1 B3GNT8 B9D2 BEND7 BLMH BNC2 BPHL BRD9 BRF1 C2CD3 CACHD1 CACNB2 CARD11 CARD19 CASTOR1 CCDC171 CCDC54 CCNY CDH23 CDH26 CDHR3 CDO1 CDYL CEACAM19 CEACAM20 CECR2 CEP72 CHD7 CHN2 CIP2A CLASP1 COL25A1 COLEC10 COPE CPED1 CREG2 CRYL1 CSF2 CSMD1 CSMD3 CTIF CUBN CUL2 CXCL12 CXXC4 DAB1 DAGLB DDC DLEC1 DLG2 DNASE1 DZIP3 EEF1AKMT1 EEFSEC EHF ERCC6L2 ETV3L EVI5 EVX1 EXOSC5 EYA1 FAM193A FAM217B FGD3 FHIT FKBP8 FOXP1 FRAS1 FYN GABRG3 GGA3 GJA3 GJB2 GJB6 GLIS1 GLIS2 GMDS GNAQ GPR137B GPR55 GPR61 GRIA4 GRIK2 GRK3 HBM HCAR1 HDAC4 HHIP HIBCH HNF1A HS3ST1 IFT20 IGSF23 IL33 IRF1 IRF2BP2 ITIH2 ITIH3 ITIH4 ITPR1 JPH4 KATNAL2 KBTBD12 KDM2A KIAA1671 KIN KITLG KLHL9 KPNA6 KXD1 LDLRAD3 LEPR LGALS12 LIF LIN52 LIN54 LMLN LMNTD2 LRRC3B LRRIQ1 LSP1 MACROD2 MDN1 MICAL3 MIER3 MLLT10 MSMO1 MTHFD1 MYH10 MYH11 MYH7 MYLK3 MYLK4 MYOCD NAB1 NDEL1 NEDD4 NEMF NF2 NFIB NGDN NIPAL2 NR3C1 NTRK2 NUAK2 NUP85 P2RX1 PAF1 PAK1 PAK4 PCK1 PCSK2 PDGFD PDZRN3 PES1 PGBD5 PHLDB2 PHRF1 PLAAT5 PLEKHB2 PMFBP1 POLDIP2 POPDC1 PPP1R12A PPP1R21 PPP1R36 PRPF18 PSAP RAB3GAP1 RAB7A RAD50 RAVER2 RBM14 RBM4B RFX7 RGS12 RINT1 RIPK1 RNF149 RNF213 ROR1 RORB RPN1 RUFY4 RUVBL1 RYK SAMD4B SAP130 SCFD2 SDCBP2 SEC61A1 SERINC2 SERPINB1 SERPINE1 SETD2 SF3A1 SFMBT1 SH2D1B SKIDA1 SLC22A23 SLC25A19 SLC25A46 SLC2A13 SLC43A3 SLC4A10 SLC9A3 SLCO6A1 SND1 SNPH SNTG2 SOX6 SPOP SPSB1 ST6GALNAC3 ST8SIA6 SUGCT SUGP2 SUSD3 SVIL SYCP2 TASP1 TBC1D10A TBXT TCEANC2 TLL1 TMCC2 TMEM163 TMEM196 TMEM232 TMEM39B TMIGD1 TNFAIP3 TOX TPO TPPP TRABD2B TRAP1 TRDMT1 TRERF1 TRIM56 TRIP13 TRPS1 UGGT1 USP1 VSX2 VTA1 VWCE VWF WRNIP1 YLPM1 YTHDC2 ZBTB11 ZBTB25 ZFHX2 ZMIZ1 ZMYM2 ZNF180 ZNF280D ZNF831 ZNF879 ZNRF1

Column: 11033_2021_6468_MOESM2_ESM.xlsx-Table_S5-Unnamed_4
Caption: Supplementary file2 (XLSX 98 kb)
Genes (109): ABCD4 ABHD10 ACAA1 ALOX12 ANO2 AP1G2 ATP2A3 ATP5F1C ATP6V1E1 ATXN7L1 BCKDHA BRD9 CCDC157 CCNY CEACAM16 CEACAM19 CEACAM20 CERS1 CMTM5 COPS4 CPE CSMD3 CXCR2 DDB1 DOCK7 DRC9 DZIP3 EIF3I ERO1B ETV3 ETV3L FAM217B FGD3 FKBP8 GATA2 GJA3 GJB2 GJB6 GNA12 GNAI3 GRK2 HNF1A ID2 IGSF23 IL3 IL5 IRF2BP2 ITIH1 ITIH3 KBTBD12 KDELR2 KHDRBS1 KIN KLHDC8A LGALS12 LIF LRRC56 MED29 MIF4GD MKX MLLT10 MYH10 MYH7 MYLK4 NGDN NUP85 OSM PAF1 PAK4 PHACTR3 PLAAT5 PPME1 PPP1R3D PSAP RAD21L1 RASSF7 RBM4 RIPK1 RPL24 SEC61A1 SETD9 SF3A1 SLC25A46 SNPH SUGP2 SUMO2 SUSD3 TBC1D10A TCN2 TGFB1 TMEM270 TMEM39B TMEM91 TMIGD1 TNFAIP1 TOX TPO TPPP TRAP1 TRDMT1 TRIM56 TRIP13 UHMK1 VMA12 VRTN WRNIP1 ZBTB1 ZBTB25 ZMYM2

Column: 11033_2021_6468_MOESM2_ESM.xlsx-Table_S5-Unnamed_5
Caption: Supplementary file2 (XLSX 98 kb)
Genes (49): ATP5F1C B9D2 BCAR1 BPHL BRD9 BTBD6 CASTOR1 CCDC157 CCDC97 CPE CREM CXCR1 EXOSC5 GDF1 HBQ1 HRAS IL25 ITIH1 JPT1 KBTBD12 KHDRBS1 KIDINS220 LGALS12 LMNTD2 MAP3K1 MED29 MRPS7 MUSTN1 NBEAL2 NEK4 NIBAN3 OASL PLAAT5 POLDIP2 PPP1R3D PXDN RBM4B RNASEK RNF215 SEBOX SF3A1 SYCP2 TAF3 TAGLN3 THTPA TMEM234 TRIP13 ZFHX4 ZFP36

Column: 11033_2021_6468_MOESM2_ESM.xlsx-Table_S5-Unnamed_6
Caption: Supplementary file2 (XLSX 98 kb)
Genes (20): AKAP5 CEP97 DCDC2B EFS GGA3 HNRNPUL1 ITIH4 LRRC56 LUC7L OASL PGLS SYCP2 TBC1D10A TGFB1 TMEM91 UPF1 VMA12 VTN ZFHX2 ZFP36

Column: 11033_2021_6468_MOESM2_ESM.xlsx-Table_S5-Unnamed_7
Caption: Supplementary file2 (XLSX 98 kb)
Genes (10): B9D2 CCDC97 DAP3 ITIH3 NUP85 PLEKHG2 SARM1 SEBOX SLC27A1 ZBTB1

Column: 11033_2021_6468_MOESM2_ESM.xlsx-Table_S5-Unnamed_8
Caption: Supplementary file2 (XLSX 98 kb)
Genes (6): BCL6B IQCC PLEKHG2 RPS16 SLC46A1 VTN
